Paper: PMC2744441
Source: Rummagene, which extracts columns of genes from supplementary tables. Genes are given as human symbols even where the study used another organism, and not in the table's order.

Column: v1.xml-Table_1-Primer
Genes (7): TLR8, NOD1, TLR10, NOD2, TLR7, RIPK2, TLR9
